Paper: PMC7720616 (part 5 of 5)
Gene lists read by software from the paper's tables and supplementary files (Rummagene). Names were converted to human gene symbols, whatever the organism studied; row order is not kept.

Column: 13059_2020_2210_MOESM11_ESM.xlsx-Table_S52-Unnamed_1
Caption: small intestine. For epithelial cells, the full names of each cluster refer to Table S**47**  Additional file 11: Table S49. The digestion protocols for each organ. Table S50. The PCs and resolution used for clustering of each organ or major cell type. Table S51. Optimal pK values for each organ. Table S52. Basic information of the top 2% genes with high UMI in each tissue. Table S53. List of marker information (top 50) for each subpopulation of NK cells. Table S54. Suspiciously contaminated genes removed in each tissue for fibroblast, smooth muscle and FibSmo cell clustering. Table S55. Suspiciously contaminated genes removed in each tissue for T and NK cell clustering. Table S56. Suspiciously contaminated genes removed in each tissue for B and plasma cell clustering. Table S57. Suspiciously contaminated genes removed in each tissue for endothelial cell clustering. Table S58. Suspiciously contaminated genes removed in each tissue for myeloid cell clustering. Table S59. Antibodies used for immunostaining
Genes (959): A2M ABCA8 ABLIM1 ACADVL ACKR1 ACSL5 ACTA2 ACTB ACTG1 ACTR2 ACTR3 ADAMTS1 ADH1B ADI1 ADIRF AGPAT2 AGR2 AGT AHNAK AIF1 AKAP12 AKR7A3 ALDH1A1 ALDH3A2 ALDOA ALDOB ALOX5AP ALPI AMBP AMD1 ANKRD28 ANPEP ANXA1 ANXA2 ANXA4 ANXA5 APOA1 APOA4 APOB APOC1 APOC3 APOD APOE APP APRT AQP1 AQP3 AQP5 AREG ARF4 ARF6 ARHGDIB ARL14 ARL6IP1 ARL6IP5 ARPC1B ARPC2 ARPC3 ARPC5 ASAH1 ATF3 ATOX1 ATP1A1 ATP1B1 ATP1B3 ATP5F1B ATP5F1D ATP5F1E ATP5IF1 ATP5MC2 ATP5MC3 ATP5ME ATP5MF ATP5MG ATP5MJ ATP5MK ATP5PF ATP6V0C ATP6V0E1 ATP6V1G1 B2M BANK1 BCAM BCL2A1 BGN BHLHE40 BNIP3L BPIFB1 BRD2 BSG BTF3 BTG1 BTG2 C12orf57 C12orf75 C19orf33 C1QA C1QB C1QC C1R C1S C3 C7 CA1 CALD1 CALM1 CALM2 CALML3 CALR CAP1 CAV1 CAVIN1 CBR1 CCDC80 CCL2 CCL25 CCL3 CCL4 CCL4L2 CCL5 CCN1 CCN2 CCNI CCNL1 CD14 CD24 CD36 CD37 CD3D CD3E CD44 CD48 CD52 CD53 CD55 CD63 CD68 CD69 CD7 CD74 CD79A CD83 CD9 CD99 CDC42 CDHR2 CDHR5 CDKN1A CDKN1B CEACAM6 CEBPB CEBPD CES2 CFD CFH CFL1 CHCHD10 CHCHD2 CIRBP CITED2 CKS2 CLDN1 CLDN15 CLDN3 CLDN4 CLDN5 CLDN7 CLIC1 CLU CNBP COL15A1 COL1A1 COL1A2 COL3A1 COL6A1 COL6A2 COL6A3 COMMD6 CORO1A COTL1 COX4I1 COX5A COX5B COX6A1 COX6B1 COX6C COX7A2 COX7B COX7C COX8A COXFA4 COXFA4L3 CRABP2 CREB3L3 CREM CRIP1 CRIP2 CRTAP CRYAB CSDE1 CST3 CST7 CSTA CSTB CTSB CTSD CTSL CTSS CTSW CXCL1 CXCL12 CXCL14 CXCL2 CXCL8 CXCR4 CYB5A CYBA CYBB CYBRD1 CYP2C9 CYP3A4 CYP3A5 CYSTM1 CYTIP DAPL1 DAZAP2 DBI DCD DCN DDIT3 DDIT4 DDX3X DDX5 DEGS1 DERL3 DGAT1 DHRS11 DLK1 DMKN DNAJA1 DNAJB1 DPT DSC2 DSC3 DSG1 DSP DST DSTN DUSP1 DUSP2 DYNLL1 EDF1 EEF1A1 EEF1B2 EEF1D EEF1G EEF2 EFEMP1 EFNA1 EGFL7 EGR1 EID1 EIF1 EIF3E EIF3F EIF3H EIF3K EIF3L EIF4A2 EIF4B EIF4G2 EIF5 EIF5A ELF1 ELF3 ELOB EMP1 EMP2 EMP3 ENG ENO1 ENPP7 EPAS1 EPCAM ETS2 EVL EZR FABP1 FABP2 FABP4 FABP5 FAU FBLN1 FBLN2 FBLN5 FBP1 FCER1G FCGR3A FCMR FCN1 FCN3 FGFBP1 FHL1 FKBP11 FKBP1A FMO2 FN1 FOS FOSB FTH1 FTL FUS FXYD2 FXYD3 FXYD5 FYB1 GABARAP GADD45B GADD45G GAPDH GATA3 GC GIMAP4 GIMAP7 GIP GKN1 GKN2 GLTP GLUL GMFG GNAS GNG11 GNG5 GNLY GPBP1 GPNMB GPR183 GPX1 GPX2 GPX3 GPX4 GSN GSTA1 GSTK1 GSTP1 GUCA2B GUK1 GZMA GZMB H2AX H2AZ1 H3-3A H3-3B H4C3 HBA1 HBA2 HBB HBD HCST HERPUD1 HES1 HIF1A HINT1 HLA-A HLA-B HLA-C HLA-DPA1 HLA-DPB1 HLA-DQA1 HLA-DQB1 HLA-DRA HLA-DRB1 HLA-DRB5 HLA-E HMGB1 HMGN1 HMGN2 HNRNPA0 HNRNPA1 HNRNPA2B1 HNRNPA3 HNRNPAB HNRNPC HNRNPDL HNRNPK HNRNPU HOPX HSP90AA1 HSP90AB1 HSP90B1 HSPA1A HSPA1B HSPA5 HSPA8 HSPB1 HSPB6 HSPD1 HSPE1 HSPH1 HTRA1 HTRA3 ID1 ID2 ID3 IER2 IER3 IFI27 IFI30 IFI6 IFITM1 IFITM2 IFITM3 IGF1 IGFBP3 IGFBP4 IGFBP5 IGFBP6 IGFBP7 IGLL5 IL1B IL2RG IL32 IL33 IL6ST IL7R IRF1 ISG20 ITGB1 ITGB2 ITM2A ITM2B JAK1 JCHAIN JUN JUNB JUND JUP KHK KLF10 KLF2 KLF4 KLF5 KLF6 KLRB1 KLRD1 KRT1 KRT10 KRT13 KRT14 KRT15 KRT17 KRT18 KRT19 KRT2 KRT20 KRT4 KRT5 KRT6A KRT8 KRTDAP KTN1 LAMTOR4 LAPTM4A LAPTM5 LBH LCN2 LCP1 LDHA LDHB LGALS1 LGALS2 LGALS3 LGALS4 LGALS7 LGALS7B LHFPL6 LIMD2 LIPA LITAF LMNA LOC102724971 LRP1 LSP1 LST1 LTB LTBP1 LTBP4 LTF LUM LY6D LY6E LYPD3 LYZ MAFB MAP1LC3B MARCKS MATN2 MBNL1 MCL1 MDK MEF2C MFAP4 MFAP5 MFGE8 MGP MGST1 MGST3 MIF MME MMP1 MMP10 MMP2 MORF4L1 MPST MS4A1 MS4A6A MT-ATP6 MT-ATP8 MT-CO1 MT-CO2 MT-CO3 MT-CYB MT-ND1 MT-ND2 MT-ND3 MT-ND4 MT-ND4L MT-ND5 MT-ND6 MT1E MT1G MT1M MT1X MT2A MTDH MTTP MUC17 MUC3A MUC5AC MUC5B MUCL1 MYADM MYC MYDGF MYF5 MYH9 MYL12A MYL12B MYL6 MYL9 MYO15B MYO1A MYOC MZB1 MZT2B NACA NAMPT NAP1L1 NCOA7 NDUFA1 NDUFA13 NDUFS5 NDUFS7 NFE2L2 NFIA NFIB NFKBIA NFKBIZ NHERF1 NHERF2 NKG7 NME2 NNMT NOP53 NPC2 NPM1 NPPC NR4A1 NR4A2 NUCKS1 NUCLEOLIN NUPR1 OAT OAZ1 OLFM4 OST4 P4HB PABPC1 PCBP1 PCBP2 PCK1 PCK2 PCOLCE PCOLCE2 PDIA3 PDIA6 PDK4 PDLIM1 PEBP1 PERP PFDN5 PFN1 PGA3 PGC PGD PGK1 PHGR1 PHLDA2 PI16 PIGR PITX1 PKM PLA2G2A PLAAT4 PLAC9 PLAT PLIN2 PLPP3 PLTP PLVAP PMAIP1 PMP22 PNRC1 POLD4 POLR2L POMP PPDPF PPIA PPIB PPP1R10 PPP1R15A PRAP1 PRDX1 PRDX5 PRELP PRF1 PRR13 PRR4 PRRC2C PRSS23 PSAP PSCA PSMB9 PSME1 PSME2 PTGDS PTGES3 PTGR1 PTMA PTN PTP4A2 PTPRC PTPRCAP RABAC1 RAC1 RAC2 RACK1 RAN RARRES1 RARRES2 RASD1 RBM3 RBM39 RBM8A RBP2 REEP6 REG1A REL RGCC RGS1 RGS2 RGS5 RHCG RHOA RHOB RHOC RHOH RNASE1 RNASEK RND3 ROMO1 RORA RPL10 RPL10A RPL11 RPL12 RPL13 RPL13A RPL14 RPL15 RPL17 RPL18 RPL18A RPL19 RPL21 RPL22 RPL22L1 RPL23 RPL23A RPL24 RPL26 RPL27 RPL27A RPL28 RPL29 RPL3 RPL30 RPL31 RPL32 RPL34 RPL35 RPL35A RPL36 RPL36A RPL36AL RPL37 RPL37A RPL38 RPL39 RPL4 RPL41 RPL5 RPL6 RPL7 RPL7A RPL8 RPL9 RPLP0 RPLP1 RPLP2 RPS10 RPS11 RPS12 RPS13 RPS14 RPS15 RPS15A RPS16 RPS17 RPS18 RPS19 RPS2 RPS20 RPS21 RPS23 RPS24 RPS25 RPS26 RPS27 RPS27A RPS27L RPS28 RPS29 RPS3 RPS3A RPS4X RPS4Y1 RPS5 RPS6 RPS7 RPS8 RPS9 RPSA RSRP1 RTN4 S100A10 S100A11 S100A12 S100A13 S100A14 S100A16 S100A2 S100A4 S100A6 S100A8 S100A9 SAA1 SAA2 SAP18 SARAF SAT1 SAT2 SBSN SCGB2A2 SCGB3A1 SCN7A SCP2 SDCBP SEC11C SEC61B SEC61G SEC62 SELENOM SELENOP SELENOW SELL SERBP1 SERF2 SERP1 SERPINA1 SERPINA3 SERPINB1 SERPINB3 SERPINB4 SERPINB5 SERPINE2 SERPINF1 SERPING1 SERTAD1 SET SF1 SFN SFPQ SFRP2 SGK1 SH3BGRL3 SI SKP1 SLC13A2 SLC25A3 SLC25A5 SLC25A6 SLC2A3 SLC38A2 SLC39A4 SLC46A1 SLC5A1 SLC6A19 SLPI SMAP2 SMCHD1 SMIM22 SMIM24 SNRPD2 SNX3 SOCS3 SOD1 SOD2 SOD3 SON SOX15 SOX4 SPARC SPARCL1 SPCS1 SPINK1 SPINK4 SPINK5 SPINT2 SPP1 SPRR3 SPRY1 SPTBN1 SQSTM1 SRGN SRP14 SRP9 SRSF2 SRSF3 SRSF5 SRSF7 SSR4 SST STK17A STK17B STK4 STMN1 SUB1 SUMO2 SYT8 TACSTD2 TAGAP TAGLN TAGLN2 TCF21 TCF4 TCN1 TFF1 TFF2 TFF3 TFPI THBS1 TIMP1 TIMP2 TIMP3 TM4SF1 TM4SF20 TM4SF4 TM4SF5 TMA7 TMBIM6 TMED2 TMEM176A TMEM176B TMEM258 TMEM59 TMSB10 TMSB4X TNF TNFAIP3 TOMM7 TPI1 TPM1 TPM2 TPM3 TPM4 TPT1 TRIM29 TRIR TSC22D1 TSC22D3 TSPAN8 TSPO TUBA1A TUBA1B TUBA1C TUBB TUBB2A TUBB4B TXN TXNDC17 TXNIP TYROBP UBA52 UBB UBC UBE2D3 UBE2J1 UBL5 UQCR10 UQCR11 UQCRB UQCRH UQCRQ VAMP8 VCAN VDAC2 VIM VMP1 WDR83OS WFDC2 WSB1 XBP1 XCL1 XCL2 YBX1 YBX3 YPEL5 YWHAB YWHAE YWHAZ ZC3H12A ZC3HAV1 ZEB2 ZFAND5 ZFP36 ZFP36L1 ZFP36L2 ZG16

Column: 13059_2020_2210_MOESM11_ESM.xlsx-Table_S53-Unnamed_6
Genes (232): ABI3 ACTG1 AMD1 ANP32B AREG ARHGAP30 ARL4D ARL5B ARPC1B ARRDC3 ATAD2 BCL2A1 BCL3 BIRC3 BRD2 BTG2 CACYBP CCL3 CCL3L3 CCL4 CCL4L2 CCNH CD300A CD3D CD55 CD69 CD83 CDK1 CDKN1A CDKN1B CENPF CENPM CISH CITED2 CKS1B CKS2 CLSPN CORO1A CREM CSRNP1 CX3CR1 CXCR4 DDIT3 DDX17 DDX3X DEDD2 DEF6 DEFA3 DEK DENND2D DHFR DNAJA1 DNAJB1 DNAJC9 DNMT1 DUSP1 DUSP2 DUSP5 DUT DYNLL1 DYNLT1 E2F1 EGR1 EZH2 FABP5 FIS1 FKBP4 FOS FOSB FOSL2 FTH1 FTL FUS GADD45A GADD45B GAPDH GGH GIMAP1 GIMAP4 GIMAP7 GLRX GNPTAB GPR65 H2AC19 H2AX H2AZ1 H2AZ2 H4C3 HAPSTR1 HBP1 HELLS HEXIM1 HMGB1 HMGB2 HMGN2 HSP90AA1 HSP90AB1 HSPA1A HSPA1B HSPA4 HSPA6 HSPA8 HSPB1 HSPD1 HSPE1 HSPH1 IBTK ICAM1 ID2 IER2 IER3 IFNG IRF1 ISG20 JUN JUNB JUND KDM6B KLF10 KLF6 KLRC2 LBH LCK LIG1 LIMD2 LMNA LMO4 MACROH2A1 MAD2L1 MAFF MCL1 MCM3 MCM4 MCM6 MCM7 MIDN MKI67 MT1E MT1F MT1X MT2A MYADM NFE2L2 NFKB1 NFKBIA NFKBIZ NR4A2 NR4A3 NUCKS1 NUSAP1 PCLAF PCNA PHLDA1 PIK3R1 PLEKHF1 PNISR PPP1R10 PPP1R15A PRF1 PRMT2 PRSS23 PSMB10 PSMB9 PTGDR PTPRCAP PVRIG RASGEF1B RBKS REL RELB RGCC RNF213 RRM2 RSRP1 RUNX3 S100A8 S1PR5 SAMD3 SASH3 SAT1 SCML4 SERPINB9 SERTAD1 SKAP1 SLC30A1 SLC38A2 SMC4 STMN1 SYTL3 TAGAP TBC1D10C TBX21 TENT5C TK1 TLE4 TMPO TNF TNFAIP3 TNFRSF1A TOB1 TOP2A TPX2 TRAF1 TRAF3IP3 TSC22D3 TTC38 TUBA1A TUBA1B TUBB TUBB4B TXK TXNIP TYMS UBB UBC UBE2C UBE2S UCP2 UHRF1 USP1 VIM XCL1 XCL2 YWHAB YWHAH ZBP1 ZC3H12A ZFAND2A ZFP36 ZFP36L1 ZNF331 ZWINT

Column: 13059_2020_2210_MOESM11_ESM.xlsx-Table_S54-Unnamed_2
Genes (52): AGT ANPEP AQP1 AREG BPIFB1 CD24 CD36 CD3D CD52 CD69 CD7 CLDN1 CXCL1 CXCR4 DLK1 DMKN DSG1 DSP DUSP2 EGFL7 FXYD2 GKN1 HOPX IL7R JCHAIN KRT1 KRT13 KRT14 KRT18 KRT5 KRTDAP LCN2 LGALS7 LGALS7B LTF LYZ MMP1 MUC5AC NPPC PITX1 PTPRC RAC2 RGS1 S100A8 S100A9 SAA1 SAA2 SCGB3A1 SFN TFF3 TSPAN8 WFDC2

Column: 13059_2020_2210_MOESM11_ESM.xlsx-Table_S55-Unnamed_2
Genes (226): A2M ABCA8 ACTA2 ADAMTS1 ADH1B ADIRF AGPAT2 AKAP12 AKR7A3 ALDOB ANPEP ANXA4 APOA1 APOA4 APOB APOC3 APOD APOE APP AQP1 ATP1B1 BANK1 BCAM BGN BPIFB1 C19orf33 C1R C1S C3 C7 CALD1 CALML3 CAV1 CAVIN1 CCDC80 CCL2 CCN1 CCN2 CD24 CD36 CD79A CDHR5 CES2 CFD CFH CLDN3 CLDN4 CLDN5 CLDN7 CLU COL15A1 COL1A1 COL1A2 COL6A1 COL6A2 COL6A3 CRABP2 CRIP2 CST3 CSTA CTSL CXCL12 CXCL14 CXCL2 CYBRD1 CYP3A4 CYP3A5 CYSTM1 DAPL1 DCN DGAT1 DLK1 DMKN DPT DSC3 DSG1 DSP DST EFNA1 EGFL7 ELF3 EMP1 EMP2 ENG EPAS1 FABP1 FABP2 FABP4 FBLN1 FBLN2 FBLN5 FCER1G FHL1 FMO2 FN1 FXYD3 GNG11 GPNMB GPX3 GSN HES1 HSPB6 HTRA1 HTRA3 ID1 IFI27 IGF1 IGFBP4 IGFBP5 IGFBP6 IGFBP7 IL33 JUP KLF4 KLF5 KRT1 KRT13 KRT14 KRT15 KRT18 KRT19 KRT5 KRT6A KRT8 KRTDAP LGALS4 LGALS7 LGALS7B LHFPL6 LRP1 LTBP1 LTBP4 LTF LUM LY6D LYPD3 LYZ MAFB MARCKS MDK MEF2C MFAP4 MFAP5 MFGE8 MGP MGST1 MME MMP2 MS4A1 MTTP MUC3A MUC5AC MYL9 MYOC NFIA NFIB NHERF2 NNMT NUPR1 PCK1 PCK2 PCOLCE PCOLCE2 PDK4 PDLIM1 PHGR1 PHLDA2 PI16 PIGR PITX1 PLAC9 PLPP3 PLTP PMP22 PRAP1 PRELP PTGDS PTN RASD1 RBP2 RGS5 RNASE1 RND3 S100A13 S100A14 S100A16 S100A2 S100A9 SAA1 SAA2 SCGB3A1 SCN7A SELENOP SERPINA1 SERPINA3 SERPINB5 SERPINE2 SERPINF1 SERPING1 SFN SFRP2 SLC39A4 SLC5A1 SLPI SMIM24 SOD3 SOX4 SPARC SPARCL1 TACSTD2 TAGLN TCF21 TCF4 TFPI TIMP2 TIMP3 TM4SF1 TM4SF5 TMEM176A TMEM176B TPM1 TPM2 TRIM29 TSC22D1 VCAN WFDC2

Column: 13059_2020_2210_MOESM11_ESM.xlsx-Table_S56-Unnamed_2
Genes (89): ADIRF AKR7A3 ALDOB ALPI ANPEP ANXA1 APOA1 APOA4 APOB APOC3 BPIFB1 C19orf33 CCL3 CD9 CDHR2 CDHR5 CEBPD CES2 CFD CLDN3 CLDN4 CLDN7 CREB3L3 CST3 CYP2C9 CYP3A4 CYP3A5 DCN DGAT1 DHRS11 ELF3 ENPP7 EPCAM FABP1 FABP2 FBP1 FYB1 GKN1 GLUL GSN HBB ID1 IER3 IFITM3 IGFBP4 IL7R KRT13 KRT19 KRT8 LGALS3 LGALS4 LTF LYZ MDK MGP MME MTTP MUC3A MUC5AC MYO15B PCK1 PCK2 PDK4 PERP PHGR1 PIGR PRAP1 RBP2 REG1A S100A8 S100A9 SAA1 SAA2 SCGB3A1 SELENOP SERPINA1 SI SLC13A2 SLC5A1 SLC6A19 SLPI SMIM24 SPINK1 TFF1 TIMP1 TM4SF20 TM4SF5 TSPAN8 WFDC2

Column: 13059_2020_2210_MOESM11_ESM.xlsx-Table_S57-Unnamed_2
Genes (48): ALDH1A1 ANPEP APOE ATP1B1 BGN BPIFB1 CXCL14 CXCL8 DLK1 DMKN DSP EFEMP1 GATA3 IGFBP5 JCHAIN KRT1 KRT13 KRT14 KRTDAP LAPTM5 LCN2 LGALS7B LTF LYZ MS4A6A MT1M PHLDA2 PLTP PRR4 RGS2 RGS5 RND3 S100A8 S100A9 SAA1 SCGB3A1 SERPINA1 SERPINA3 SERPINE2 SFN SLPI SPP1 TACSTD2 TFF2 TFF3 TPM2 WFDC2 ZEB2

Column: 13059_2020_2210_MOESM11_ESM.xlsx-Table_S58-Unnamed_2
Genes (80): ACTA2 ADAMTS1 ADIRF APOD AQP1 BCAM BPIFB1 C12orf75 C3 CALD1 CAV1 CAVIN1 CCN1 CLDN1 CLDN5 COL6A2 CRIP2 CST7 CXCL14 DCN DLK1 DMKN DSC3 DSG1 DSP EGFL7 EMP2 FABP4 GKN1 GNG11 GPX3 HTRA1 IFI27 IGF1 IGFBP4 IGFBP5 ITM2A JCHAIN JUP KLF5 KRT1 KRT13 KRT14 KRT15 KRT5 KRTDAP LCN2 LGALS7 LGALS7B LHFPL6 LTB LTF LYPD3 MFGE8 MT1M MUC5AC MYL9 NFIB NHERF2 PDLIM1 PERP PLAC9 PRR4 PTGDS RGS5 S100A13 S100A2 SAA1 SAA2 SCGB3A1 SERPINA3 SFN SLPI SPARC TACSTD2 TFF1 TIMP3 TM4SF1 TPM2 WFDC2

Column: 13059_2020_2210_MOESM11_ESM.xlsx-Table_S59-Unnamed_2
Genes (8): ACTA2 CD8A COCH FOS KRT19 MMP2 PIP SCGB2A2
